Paper: PMC11425613
Source: Rummagene, which extracts columns of genes from supplementary tables. Genes are given as human symbols even where the study used another organism, and not in the table's order.

Column: ao4c06172_si_001.pdf-2-Unnamed_0
Genes (5): DRD1, CXCR4, CCR5, CCR7, CXCR2
